Source: Rummagene, which extracts columns of genes from supplementary tables. Genes are given as human symbols even where the study used another organism, and not in the table's order.

Genes (588): PF4, MXRA7, FNDC10, NICOL1, C12orf57, GP1BB, TMEM160, COPE, POLR1G, DAB1, RAB3A, ABCD1, GFUS, CFL2, CD7, MAP1LC3A, ZNF70, FMN1, NFXL1, POMC, SPNS1, THRA, TBC1D8B, MVB12A, TMT1B, MAD2L2, ICOSLG, TRMT1, KNOP1, GTPBP6, LTBP3, ZBTB7A, CDC34, SPPL2B, CTTNBP2, RPL18A, SLC33A2, GADD45B, NTSR1, DOHH, MIB2, PIEZO1, PXDC1, UNC5C, MCRIP2, CXXC5, FPR2, SERPINE1, ARGLU1, CCT7, SPATC1L, INO80B, AKAP8L, RRAD, SLC1A3, OGFOD3, TARS3, PTGDS, STARD10, IGFLR1, UTS2, CTU1, ARL6IP4, S100A12, PRAM1, ENGASE, RPUSD1, TRMT61A, TP53I13, DPM3, PLD4, CIB1, MRPS34, TRMT2A, CD81, MMP25, CORO1A, DBP, SMAD6, RGS1, CDHR2, H2AC20, ASTL, PRRG2, HES4, GRK2, DGKZ, ACOX2, FASN, ASL, NME3, PIGW, ADCK5, DDX43, FCER2, FBXW5, NAPRT, BAD, ABHD17A, NT5C3B, YIPF2, POLD1, EHBP1L1, CD300LD, CYP4F3, ASPSCR1, RGS13, CLUH, LENG1, WEE1, MAP2K7, CCDC85B, MRPL53, GUCY2C, SHROOM1, SYCP2L, CD3E, ENDOG, PEMT, MYG1, TMEM176A, PHB1, TOMM40, TECR, FBXL19, PANX2, MFSD12, MAP2K2, CSNK1G2, FUOM, OAZ3, HNRNPAB, PPAN, YBEY, FBXL6, CIMAP1B, PPP2R3B, ADAP1, MXD4, GCHFR, THBS1, SORBS3, MCTP2, ZNF415, WDR24, HBA1, TBL3, ACAP3, NDUFS7, IL17RC, CLCN7, CTU2, PRMT1, NCF1, BTG2, TPGS1, ALKBH6, ZNF703, ADGRA2, TMEM191C, DENND5B, TLE1, JUNB, TSSC4, ATAD3B, IL1RAP, BSG, POLR2E, ADAMTS2, HLA-DQA2, HERC5, GPR84, SPI1, EFHD2, FKBP5, PIAS4, MAP3K6, RETSAT, DPP7, MRPL28, IFI27, FZD1, TRMU, PLEC, CCDC106, DNAJC4, COL9A3, C19orf33, MCRIP1, E4F1, PRKCQ, HOMER3, UNC119B, REX1BD, TAF6L, B3GNT8, TACSTD2, BRSK1, SCAMP4, PWWP2B, TMUB1, PTGFR, KCTD17, TOX, SQSTM1, DDA1, ANKRD9, MARCO, TENT5C, LSM7, CCDC61, CCDC154, LRCH4, ICAM4, GPS1, POFUT3, ATP13A1, ZDHHC1, FN1, H2BC12, RNF126, DYNLT4, STK11, ZNF682, SBF1, CSK, AGPAT2, CFD, CEBPA, IL1R2, TBC1D16, ZNF653, PPBP, ZNF296, EMP3, JOSD2, SLC26A3, FKBP8, MYO7B, SERPINB2, HAGHL, AIP, GPX4, MRPL12, ABCA6, SPNS3, TPST1, NFKBID, CSMD1, NDUFA11, PUS7, PTMS, MCM4, SIVA1, AUNIP, CAVIN2, CD9, CD3D, GTF2H4, CETP, PPP1R9B, TESC, SLC39A3, C1orf35, GATD3, ANGPT1, ARRDC1, HBB, MICOS13, VWF, SLC39A8, TMTC1, TNFRSF12A, PET117, MACROH2A2, MAF1, ELOVL3, SCAND1, IER3, MS4A4A, GNLY, POU2F3, RETN, PGLS, SUMO4, TMEM102, CARD11, BBS10, LIME1, FAAP20, ZFPM1, IL6, GOLGA8A, SCN9A, DDRGK1, GZMK, NDUFV1, RRAS2, H2AC19, PHEX, ODAD3, JSRP1, A1BG, NHERF2, LTBP4, PPP6R1, PPP1R16A, TMEM250, LRRC45, ZNF628, DENND6B, WDR17, MZT2B, CRYZ, BLM, GALK1, MRPL23, GZMM, CES1, TSPAN4, SIGIRR, FAM20C, CAMK1, ALKBH7, FLNA, GFRA2, DACH1, TAGLN, TELO2, GAA, GPR35, ZBTB16, PRR7, SECTM1, AMDHD2, SRGAP1, MAP1S, GPR27, SLC25A1, CCDC124, FAAP100, CPTP, FBXW9, KIR3DL2, ZSWIM5, CCDC57, PDE6H, TMEM191B, ZGPAT, NEGR1, PPP1R37, VASH1, POLR2I, NOC4L, POLD2, ARL4C, ARSA, CR1, KCNMA1, CXCL1, UTF1, EML3, TUT1, DNAAF1, PPP1R14B, NIM1K, IL32, MMP17, EXOSC4, HSPA1B, VEGFA, BPI, TUBB2A, SLX9, ANTKMT, AKR1E2, TMEM238, SGCB, NAB2, MVD, C10orf143, RETREG1, TYMP, TUBB1, MMEL1, CLEC11A, ZNF16, CXCL10, HEXD, TRAPPC5, COX7A1, CERS4, CD8A, RPL28, THSD8, EFHC2, EXOC3L1, AUTS2, WDR18, PHPT1, UBXN6, GLI4, SLC27A1, RFPL4A, IFITM10, GPER1, SMIM1, RBM38, DHRS3, C3AR1, UQCC3, GSDMD, SLC35F1, NDUFB7, MED16, HCST, ERF, SLC16A3, AKAP19, BEND3, WWTR1, UBXN11, ZNF597, NQO2, PLD3, PITPNM1, NCALD, SPSB3, RENBP, TFAP4, ADISSP, PPP1CA, ATAD3A, TMEM259, SIRAL2, RNF166, AP2S1, ZNHIT2, PIGQ, KLF16, FZD2, MET, CORO1B, CENPB, ELOVL7, THAP7, DLGAP3, ENTPD6, SRM, EXOSC6, NBPF3, AMPH, DDO, PHRF1, KLF13, NEURL1, AZU1, H1-10, PPDPF, DNAAF11, MZT2A, DCAF15, HP, ANAPC2, TRABD, NRGN, GRWD1, REXO1, MTLN, AKT1, IDUA, TMEM45B, BBLN, ZNF630, ZNF79, BIN1, EIF3G, DPM2, SLC26A11, ZDHHC8, CYP19A1, SNX8, NQO1, DUSP2, MAGIX, PPP1R16B, CEP131, HLA-DOB, SGTA, MIF, NSMF, TGFB1, IL1RAPL2, IL7R, SEL1L3, INTS1, MPG, GZMH, FAM174C, METRNL, TREML4, MPV17L, IER5L, MLC1, PLAC8, ARG2, ISG15, TMSB4Y, XRCC3, NBPF15, RPL18, S100P, YIF1B, PARP10, MAPK10, ENPP4, LY6E, NUDT8, MAPK13, UNC93B1, METTL26, CITED4, MCEMP1, DTX2, PID1, PKN1, CYBA, RPS6KB2, USP53, PKD1, ATP5F1D, PDLIM7, SEPTIN1, CHMP6, RABAC1, SH2B2, FBXL8, EVA1B, SCML4, MLST8, FOLR3, PDE6A, NTHL1, H2AC21, PFKL, AFF3, METRN, CDK5, TMEM176B, CLU, TMEM175, LONP1, ABCA1, HBA2, CDV3, ILDR1, RAB38, UBALD1, CLCF1, LIMD2, CCDC9, KDM6B, TENM4, NT5C, KLRB1, PMEL, SUGCT, CTBP1, FXYD2, POLR2J, BEX3, TUFT1, ETV2, MCOLN2, TEDC1, HDAC10, PAX8, SELENOM, ARL2, TSPAN33, EVL, ME3, CTH, ZNF419, SYT1, GNG11, LILRB5, CENPS
Column: trd-2026-0085-Supplementary-Table-S1.xlsx-CD14_monocytes-gene

Genes (1028): RHOBTB3, ANG, RTL10, DNAJC18, RGP1, CCDC15, COPE, CIMAP1B, DBP, PEX11A, RASSF7, CSNK1G2, PAQR8, CDC34, TP53I13, RUFY4, CCDC124, NELFA, NCKIPSD, ZFP30, ADCY3, DENND6B, RHOU, UBE2T, HMGXB3, BEX3, ATP5F1D, SH3YL1, DPM3, INTU, WASF1, GAS2, SGO2, SMIM35, SUMO4, MBOAT2, CKAP2, CD9, ZNF225, DGKZ, RCCD1, KDM8, CENPT, ZKSCAN2, TSPAN4, SLC33A2, NFE2L3, CORO1A, ZNF577, FNDC10, AS3MT, TGM2, WDR35, AQP3, HOMER1, ZNF554, PF4V1, MDC1, FHIP1A, TRNP1, CFAP410, IFT70A, INTS1, PTK6, SECTM1, RPL18A, IER3, NRL, NT5DC4, ATAD3A, ATP13A2, PDLIM7, CHST14, CEP131, CCDC85C, ACADS, MRPL53, POLR2J2, FBXO32, EPHB6, UTF1, NR6A1, HEMK2, APOM, FAM161A, FHIP2B, THOC6, HTRA2, INPP5E, CEP295NL, FAM174C, ZFPM1, LRRC37A, ANO5, TIPE3, DVL1, MYO5C, METTL1, GTF2F1, UTS2, SDC3, MARCHF3, C17orf100, RGS1, DHRS9, YIPF2, ZPLD1, NBPF3, TFPT, SYTL2, YBEY, AP1M2, SCGB3A1, SLC75A1, RPGRIP1, ODAD3, IL6, ARL6IP4, NFIA, THRA, SIGIRR, RAPSN, FUOM, ZNF785, FBXW5, MAPK10, ACSM3, NTNG2, YIF1B, HBA2, ZNF570, PKN1, SNAI1, FDXR, KRI1, DCLRE1A, SLC37A3, TSPYL5, DLG2, ALDH4A1, CD59, CCL26, F5, SHLD3, STK32B, ZNF814, C1QB, NRN1, ZNF610, ACOT7, SHTN1, TC2N, PRSS21, ZNF433, IL10, ARRDC1, TENM4, SH3BP5L, SLC16A10, GRAMD2B, PGM2L1, SPMIP2, ARMC9, GPX4, CFB, IL7R, FAM13A, DRAXIN, DHRS3, ABLIM2, P4HTM, KAT2A, FAM222A, PPP1R14B, AKT1, HIC2, DPH2, ZBTB7A, SENP3, CCSER1, GSTM4, SLC39A8, ROBO2, ZNF415, MPZ, AP2S1, PNOC, NPFF, CBX8, SNX8, MLST8, PARP10, PPP1R3G, WDR6, EHBP1L1, DDRGK1, ANGPT1, LRRC39, PGCKA1, MTSS2, AMMECR1L, ZNF296, SLC35C1, PRKCQ, ARL6, SRGAP1, TAB1, PTGES2, TNFRSF12A, ADAM28, ZNF625, BCL11B, NOXRED1, RFX2, PACRG, TMEM129, KCNC3, FADS2, LHFPL2, H3C6, PQBP1, MN1, CLEC4F, LIN7B, KBTBD7, SLC35F1, UQCC3, ARMCX1, CST7, MVB12A, DRC2, NOMO2, B4GALT6, PTMS, SLC38A7, TMUB1, VAT1, SDR42E2, RRM2, LENG1, ARHGEF1, CDV3, SRGAP3, MAP7, RCN3, CAMTA2, ZNF503, MAP3K10, ACE, AGBL5, LLGL1, PPDPF, CNGB1, LPAR1, TSSK3, GNB1L, SPATC1L, FAM167A, PTGR3, MPG, ITM2A, RORA, PCNX3, PKP2, GARNL3, EHHADH, IRF2BP1, HDAC10, PTGS2, FBRS, TSKS, TMPO, PTCD1, H2AC16, TNS1, STARD5, CYBA, TMEM102, LAIR2, NRGN, ZKSCAN4, SPINT1, CD7, RENBP, TMEM187, CTU2, ABHD17A, TLR10, LDB2, RIPOR3, SATB2, CABP4, RNASE6, ZNF367, IDO2, FITM2, COPZ2, CLDN12, GPR34, PEX10, MTFR2, ADGRV1, DAPK3, RBM38, NDUFA11, EXOC3L1, PLPP6, LIMA1, SLX9, METRN, TTN, SAMD12, PROSER2, TXNDC5, PGLS, GSDMD, PTDSS2, TCEAL3, UNC93B1, SCRN2, HYPK, IER2, H2BC12, ZNF444, HS3ST3B1, NHERF2, CDKN3, WDHD1, ST6GALNAC6, NIBAN2, TSPAN5, RPL18, UBALD1, GATD3, DNAI4, AGAP4, IFI27, YPEL1, ASB13, VWA5A, ZNF79, COL18A1, NPEPL1, GRIN3A, JSRP1, BBLN, ADAP1, CEACAM21, FKBP8, BIN1, FGFBP2, ANAPC2, LRRC27, SENP8, RETREG1, CLIC3, LTBP3, PFKL, GTF2H4, NOX3, ZNF596, B3GNT8, ATAT1, HLA-DQA2, PIGQ, TRAF2, MCRIP2, TPST1, MCRIP1, ZNF234, CERS4, SPDYE2, IL32, WLS, GPS1, SPAG16, STK11, CD3E, TET1, IER5L, HOXA5, ADSS1, CTTNBP2NL, DTX4, RUSF1, PPP6R1, ZSCAN20, C18orf54, ZAP70, ARSA, DPM2, LIME1, ZNF276, PDE6B, CCDC9, RNF25, LY6E, PANK1, PHOSPHO1, EBI3, EIF5A2, CACFD1, GAA, PROK2, ZNF273, SH3GLB2, CDC7, H2BC11, XRCC3, DVL2, C8orf58, HRH1, RDH10, MLLT3, MINPP1, H2AC11, IPO13, NATD1, FLT1, FUZ, DNAH14, DTX2, A1BG, AFF2, ZNF653, TADA1, GZMH, CTBP1, ALS2, ARMH1, CDNF, TRAF7, MTLN, PIEZO1, MS4A1, ALDOA, RARG, MIF, HMMR, JUNB, MRPL23, NME4, ZNF626, SLC26A3, ARFRP1, MISO1, MORC4, KANK1, ADO, AKAP19, TMEM106C, POMC, SPSB3, TMEM160, TMEM161A, TAF6L, SCRIB, GLUL, POLR2I, UBXN11, POLR2J, SYN1, MAP2K2, ARHGAP11A, COX7A1, GNG7, CHMP6, UNG, HSPA4L, ANKLE1, CFAP45, GRK2, MAGIX, C1orf216, FCAR, NECTIN2, CEP126, CDK5, CSGALNACT1, RIBC1, DLEC1, JOSD2, NT5C, GZMA, CAPS, KLF5, CHCT1, TMEM139, YIF1A, METAP1D, BMAL2, BAD, MAP7D2, SPR, HOMER3, NDUFS7, IKZF3, HBA1, GPR153, ZNF600, C1QC, GMPR, DEPTOR, ADORA2A, RASA4B, ARHGDIA, PPP1R9B, VSIG4, TUBB2A, PRF1, TRABD, ZNF439, SEPTIN8, PPP1CA, ADGRA2, HINFP, UBTD1, EXOG, IGFBP6, NDRG2, GPR42, PKIG, CDK20, RETN, ATP9A, BTG2, TMEM63C, NFATC2, SLC45A4, TBL3, PDZD7, FKBP5, COL24A1, CAMK2B, GRAMD1C, DCP1B, DMPK, SCUBE2, TMEM238, VEGFA, LSM7, SHPK, TMEM273, NTHL1, IFT122, CEBPA, GALNT12, TESPA1, MAP1S, PCOLCE, PLPPR2, CPTP, TST, FADS3, TNFRSF25, HCST, MS4A4A, INKA1, KL, ZNF546, KCNMA1, MYG1, MZT2B, TECR, XCL2, SOCS3, SPAG6, HES1, NAPRT, RAD9A, MACROD1, SCML2, RNF126, FKBP9, METRNL, CACNA2D2, TEDC1, EVA1C, HES4, ITGA7, TFEC, IFT22, TGFBR3, DNAI2, FIBCD1, KCNC1, CORO1B, ASPSCR1, MAMDC2, PPP2R3B, EIF3C, FRMD4A, AGPAT2, CENPB, PRUNE2, ATP2A3, KCNK13, TSSC4, KDM6B, NUDT17, ZXDB, RABAC1, INPP4B, GPR162, TUBB1, IGFLR1, RELL2, USP50, MAD1L1, SAPCD1, SPARC, TMEM191B, PRDM15, NAGLU, PLEC, AIP, APBA3, MAF1, JHY, ZDHHC1, SIVA1, ADAMTS2, TMEM175, NUDT12, PRICKLE1, AMDHD2, PLGLB1, TYMP, POLD2, H1-10, PDE5A, C1orf35, MOB3C, BACH2, DNER, RIBC2, RHOH, EGFL7, BYSL, TSPAN2, EDN1, MRPL12, GZMM, HBB, RNF123, GADD45G, CTSK, NUDT8, H2AC20, TENT5C, PRRG2, ARGLU1, TOGARAM2, TRMT61A, PADI4, HDGFL2, RGPD8, SERPINI2, PYHIN1, USP53, MAL, ZNF414, ABCA3, MIB2, EFHD2, FBXL6, CD82, ARHGEF12, ZC3H3, SPRY3, CNGA1, ZNF865, PMFBP1, PPP1R13L, PPP1R9A, EXOSC6, P2RY1, STOML1, FBXL15, RPUSD1, DDO, CASTOR2, YES1, REXO1, METTL26, SCART1, CYTH3, CMYA5, ZNF34, TTC7B, GTPBP6, CCR2, GZMK, SLC22A4, GFUS, STAG3, SCAND1, CTH, ZNF202, FIGNL2, PFKM, MICOS13, ZNF383, EMP3, MXRA7, BLM, SH2B2, IFNG, CFAP46, ZBTB16, ALPK3, GBP7, LIMD2, CCDC22, ZNF574, ABCG1, PHPT1, SYCP3, KLC4, PSTPIP1, CXXC5, SMIM13, GTF2IRD2B, CITED4, ZW10, STAMBPL1, SHB, LKAAEAR1, MAD2L2, EBLN2, RBFOX1, MB21D2, ZNF630, SH3PXD2B, TRAT1, TIMM13, TMT1B, RPS6KB2, RASAL2, MYBL1, SYNE2, GLI4, ABCB8, BTNL8, EVA1B, MZT2A, LHFPL5, KLF13, RNF207, TMEM250, RNF166, CIB1, SMPD3, ZNF343, SERPINF1, R3HCC1, FLT3, CD3G, TFAP2E, C2orf92, SLC46A1, PTCRA, CES1, SLC39A3, MAP3K6, RRAS2, REX1BD, C1S, CATSPER1, LTA, SBF1, ALG1, BCAT2, STAT4, SMYD5, PGA5, SLC41A2, CREB3L4, MGAT4A, EPN2, TELO2, ZNF571, PRR7, ARC, ZNF816, FAAP20, NDC80, LRCH4, ETFBKMT, LONP1, NT5DC2, PGLYRP2, FAM194C, NICOL1, ALDOC, DDX47, EPB41L4A, FAAP100, ZNF771, MSS51, AMIGO2, USP6NL, FASN, SERINC2, DNA2, MFSD12, LY6G5C, MRPL28, GPR137, GRHL1, MATCAP1, IL11RA, ATP13A1, GPR135, NDUFB7, BSG, CD80, TPGS1, MACROH2A2, INTS11, MED25, KCNIP2, NR1H3, LGALS3BP, ZNF329, KIAA1958, PHRF1, ACP6, RAB30, PLTP, SAXO4, PAIP2B, SLC25A22, DLGAP1, SIGLEC1, CACNB1, DPP7, TMEM182, DEPDC4, TUFT1, MYBBP1A, CHEK1, DNAJC4, HOMER2, TMEM51, THBS1, DDX43, DIXDC1, SPINDOC, OVCH1, C12orf57, KATNB1, PXDNL, TMSB4Y, EXOSC5, MAP1LC3A, PTPN7, SELENON, PEX5, ARHGEF19, HORMAD1, PNPLA1, PGAP4, C21orf58, SPIC, PPP1R16A, PDLIM1, GALK1, ZNF749, KMT2B, RPL28, XPNPEP2, GPR183, GHDC, SLAMF8, S100A9, PEMT, PKD1, CABYR, QSOX2, THBD, KCTD17, ZNF256, SLC16A1, PHB1, SLC2A11, CARD14, CELF6, SHOC1, SLC16A3, CTU1, CD8A, BEND3, RASD1, EIF3G, CAVIN2, ARL2, NME3, CLEC11A, C2CD2L, UPF1, PIK3R3, VNN2, ISG15, FFAR3, HESX1, ZNF773, PUSL1, IFITM10, TMPRSS3, OPCML, ARMC5, ZNF142, RASGRP3, TESC, TOP3B, PDIA5, IGSF8, SLAMF6, POLD1, ALKBH7, PLIN5, GCHFR, LTBP4, PLD4, SGIP1, PPBP, ZNF595, SLC25A1, NSMF, PLPPR4, PRMT1, CHN1, H1-4, VMO1, MAP2K7, TM4SF19, GOLGA8B, KCNJ6, TOX, FLNA, MCOLN2, CCDC57, STARD10, MLF1, ZNF257, H3C12, ZNF703, SCGB2B2, OLIG1, LCMT2, EPHB1, CSK, DRC4, DNAAF11, POLR2E, BANK1, DUS3L, MVD, ATAD3B, TOE1, ZNF704, ST14, NFXL1, CBY1, SIRAL2, PPP1R26, ZNF425, IZUMO4, P2RY2, DHCR24, HSPA1B, ID3, TGFB1, PKIA, ZNF518B, LRP11, ARG1, FKBP1B, CD3D, SLC37A4, SYTL5, RDH5, USP35, SEPTIN1, CCDC85B, CH25H, MXD4, LRFN1, TEF, TRAPPC5, RYR1, MEIG1, TREML4, WDR18, GLIS3, KLHL17, RETSAT, WEE1, PAX8, NDUFV1, GAS6, NRP1, MRPS34, RCL1, FOLR3, ZNF777, ZNF579, PM20D2, ZBTB7C, COQ10A, PET117, APOL4, FANCG, PITPNM1, SPI1, IL1A, CYB5D1, PADI2, GNLY, POLA1, GINS4, MYOM2, RAB33A, BMP1, PHETA2, FAM171B, PPAN
Column: trd-2026-0085-Supplementary-Table-S1.xlsx-CD16_monocytes-gene

Genes (2266): ICOS, OPA3, TRIM35, ACAD8, ZNF189, RNF166, PTPN13, CRELD1, FCAR, LDHD, PPP1R9B, INSYN2B, DNAJC25, KMT5C, TRAIP, BICC1, MRNIP, TMEM232, SLC37A4, TTI2, MACROD1, PLPP3, HNRNPA1L2, ZNF235, ABCB1, DEPDC7, CDK1, PLEKHA6, CXCL2, RBM38, AGBL2, NPIPB12, SIN3B, FBXL2, DUS2, BMPR1B, ANKRD54, MPPED2, SMN2, IKBKE, ATCAY, PGAM4, CNTD1, REX1BD, UBXN11, KDM4D, RGS1, CRTC1, SETD6, ARHGEF4, SCX, ITM2A, PRAF2, RAB30, OCIAD2, BCL2L1, CAMSAP2, PLA1A, NELL2, NAPRT, HDAC10, DPP6, TCEAL9, SIGLEC11, ERRFI1, RELN, PARD6A, CCDC9, TACC3, TNFRSF12A, ABTB1, PLXNA1, RHOBTB1, PRR5, CNTROB, SLC60A1, PTGES2, SULT1A1, C12orf57, KALRN, NPW, GTPBP2, TNFAIP6, ARL6IP4, BIK, ANKRD22, LTK, PARM1, NRTN, METTL26, SECTM1, FKBP8, IKZF3, SPOCK1, SLC16A3, LRRC39, ELAPOR2, NTHL1, ZP3, NDUFA11, NPIPB8, KDM4A, GINS4, WDR17, BCL2L11, ASPM, DOC2A, NOS1AP, ACHE, ACP5, UTY, NLRC3, C7orf25, ZNF688, TRAPPC2, ITPKC, PGGT1B, DROSHA, SLC35G1, SLC25A1, FANCM, DDX3Y, ERCC2, C3orf62, PLK4, MAP7, NRIP2, MYCBPAP, MDC1, GLIPR1L2, GCAT, MVK, SLC6A12, FOLR2, MPP3, MCF2, RP1L1, THBS4, THOC5, FOLR3, PPME1, CALN1, DHRS12, TGFBR3, MGAM, AK5, HYOU1, PPFIA4, STK33, ETFRF1, CRISPLD2, ROBO1, OLFML2B, CD200R1, SHISAL2A, TRABD2A, TRIM16, GYPE, ACTL10, SH2B2, ANK1, NMNAT3, MICALL2, HSPB1, VAMP1, KCNAB1, ARHGAP11B, SMAD6, MIGA2, SKAP1, PPID, LPAR3, AKAP12, SIGLECL1, ASAP2, YIPF2, PECR, AS3MT, TNPO2, BTN2A1, CHST7, MICALL1, MLLT1, HBA1, HEG1, KCNJ15, MTPAP, RFPL4A, AMDHD2, RFLNA, RPP14, TYMP, CHCT1, FAM135B, MMP9, WNT5B, IQGAP3, IL2RB, ZNF84, TEDC1, ABHD17A, SCD, AMACR, BBS5, EPHA2, BRF1, ESRRB, GNLY, DNAJC4, FANCI, ZNF408, TRMT2A, CRHBP, DENND3, CCR6, DNAAF5, GINS1, RAB27B, SLC4A5, PDGFC, TRMT61A, SORCS3, TMEM106A, CD7, LRRC4C, PELI3, PFKM, ADGRL4, MAPK10, GGH, GPS1, PRDM10, GTF2H3, CNNM2, SGO2, CYP3A5, RTTN, GRAP, ZNF20, CEP15, ZNF510, SPSB3, TMUB1, NET1, MKI67, SH3PXD2B, STAP1, GSDMD, MECR, COX18, ZNF138, VSIG10L, C1orf21, ST6GALNAC2, DLEU7, EEIG1, NOL3, PARPBP, SHLD3, PACRG, ALG1L2, B3GALNT1, SH3BP5L, GBP7, CLDN7, CCR5, VWF, CIB3, POLRMT, TMEM187, GPR39, CHI3L2, HSPA1A, CDC25B, LRRC8B, RETN, FBXW5, ZSWIM2, GIPR, FAM174C, ZNF512B, FAM221A, ZNF597, SLC9A6, TRHDE, PASK, TRIM46, DGKZ, THBS3, OXT, ALKBH6, CPB2, ACADS, GTF2F1, NHERF2, TMEM102, CTSV, DNAH6, SLC10A1, ZNF804B, DHFR2, UTF1, PMM1, SFXN2, E2F2, ZNF469, GCC1, ASCL2, CEP97, DNAL4, LPAR1, P2RX4, OXSM, ADIRF, TMEM25, SLC39A7, CD80, SIDT2, AQP3, APH1B, MAP1A, RYR1, MYL11, ZNF414, ITK, TMEM168, RTL5, TFEB, ZBTB4, MYB, EHD3, ARHGEF19, BRIP1, HCST, GPR156, SLC12A4, PDLIM1, AJM1, MFSD2A, DPM2, ZNF165, KIFC1, GRWD1, WDFY4, RARB, HSD11B1, CTU1, LTBP1, PLS3, PPP1R3G, RASD1, CFAP418, HSPA4L, TMEM143, INPP5B, RAB3C, MRPL13, SLC4A8, MTCP1, TOP1MT, ZNF786, ZNF132, CELSR1, ZNF79, RPL18A, THTPA, TRAT1, DDRGK1, MBD6, FAM217A, TMEM79, ANKRD9, DBP, RSPH14, RSKR, S1PR3, TSPAN4, PIK3R6, ZC3H7B, GZMB, DOCK1, NEBL, TMEM263, USP54, SPAG8, TDRKH, CDV3, GALK1, DCBLD2, HSPA1L, ISG20, TEPSIN, ICA1L, SHCBP1, SCARB1, CCL4, TTC7B, GPR18, DNAJC17, GDF9, WDR87, TENM4, KMO, ZNF449, CIB1, FCRL6, PI4K2A, OR52K1, PARD3B, TBC1D12, CROT, CIMAP1B, FBXO31, KIFBP, INAFM2, FAM124A, CCR7, MROH6, QPRT, CXCL1, TSNARE1, C1orf53, PLEK2, CCDC85C, DVL1, RINL, TCP10L, ZSCAN23, DHX33, SIRT5, TIMELESS, HLA-DQA2, CNBD2, CDT1, KATNAL1, APOBEC3D, FAM124B, CCDC57, PARP10, IL12B, CCDC183, CEACAM21, RFLNB, CAPS2, APOBEC3H, LBHD1, ALKBH7, THAP7, RTKN, MMP23B, GPN3, STON1-GTF2A1L, ALPK3, SESN2, CIC, EXOC3L1, WDR18, ATG4D, ZBTB8B, PTTG1, ZFPM2, UBOX5, GCLM, RPS6KB2, LRWD1, TMEM41B, NSUN2, FZD8, PLD4, NAALADL2, CRAT, BCL2L14, TIMM44, PGGHG, RETREG1, SENP8, GPC4, AP2A1, MTLN, MYOCOS, ARG2, CLDN15, SORCS2, ATG9A, PHAF1, IGFLR1, ZMAT5, ZNF446, ZBTB34, TNFRSF11A, STAP2, ECT2, NECTIN1, PAX5, NME3, CHMP6, ULK3, TESMIN, IKZF5, ZNF251, ZNF417, ERG28, YIF1B, PLCL1, HSD3B7, GNE, MYL5, IL11RA, MISP3, SNX32, GALNT4, MAD1L1, CCDC134, SEPHS1, RNF175, CD207, ZNF554, PLTP, PARP3, VMO1, GPR33, CXCR3, OTUD7B, DDA1, ZFP69B, ITIH4, ZNF790, ZAN, RASGRP3, LIPT2, CACNA1D, LRRTM2, MMEL1, SLC39A3, PRKD2, CHID1, PKD1, PCLAF, ALS2, LANCL2, GPN1, KRTCAP3, ABCG1, APEX2, GALM, ZNF471, IL21R, TARS2, CCDC62, ECM1, LDLRAD3, PSEN2, DIRAS1, HIRA, TSLIG3C, SLC15A3, MYRFL, FARP1, ZDHHC1, ULBP1, SERPINH1, SLC1A2, UBE2T, RPUSD1, SLC2A11, SMC1B, SLC35A4, PAM, CPNE9, CSKMT, PTCD1, PEX26, SLC47A1, GPX4, PBX4, KLHL35, CPTP, OCLN, GATD3, MYOM1, NAT1, KLRK1, FEZ1, RNF208, PIEZO1, DRC12, C21orf58, NGFR, MAPK13, DNAJC28, CATSPER2, APBA3, AFG2B, LMAN2L, ALDH4A1, DHX58, CCL2, PVR, ZNF512, PCBP4, PIGM, OMA1, CNR2, FBXW4, RASL10A, CDC34, NRGN, PAX8, LRTM3, CTSK, CALHM3, C10orf95, PGBD1, KIF4A, GCHFR, HGH1, KCNJ5, SIVA1, TLN2, SYNE2, GFUS, FA2H, SLC6A4, POLR2I, SLA2, LAPTM4B, ZNF658, EPHB3, ZNF845, MEN1, FBRS, HS3ST3B1, USP21, FXR2, H2BC12, SLC1A3, PPP1R16A, LONP1, ASRGL1, TM4SF20, C8orf33, SOCS2, ZNF852, NAPSA, CLTB, TCTN1, GALNT12, NQO2, ZC4H2, CASTOR1, NLRC4, ZNF724, CLDN12, LPO, MINDY4B, CFD, STRBP, ZNF525, LOC102724594, ZFR2, DDX51, LETM2, LRRC36, FANCL, FAM185A, TRIM39, DORIP1, RAD18, IL12RB1, FAM89A, LTBP3, CC2D2A, MMP19, NPIPB11, SLC19A1, CXXC1, TREM2, TRAF1, PIK3C2B, SFXN5, NUBP2, PTPN23, ASPSCR1, BCL2L2-PABPN1, LIN7B, HEXD, INTU, CCDC88B, GGACT, PTGDS, RANBP10, FAM114A2, TVP23A, PEX11G, TMEM160, B3GNT8, STARD13, TMEM186, SH3D19, NOTCH1, HBB, SANBR, ATG4B, TBC1D10C, FAAP100, IFI27, SMG5, POLR2E, BICDL2, QRFP, WDR31, ADGRL1, RPP25, FAM209A, CEBPE, FAM43A, ENG, SIGIRR, MICA, SPATA1, NCF1, U2AF1, OSBP2, FANCB, MEIS2, B3GNT7, ZBTB8A, SPA17, SPTA1, VPS16, FANCE, POLA2, URB2, BCO2, KIAA2013, ZNF599, GRIK1, TAFA1, ZFYVE9, KLHL29, ATP6V1C2, TBC1D30, SLC35C1, MPV17L, GCNA, MLLT11, ATN1, RADX, PTX3, ZNF653, GARNL3, SEMA7A, ZNF296, TCL1A, SEPTIN8, THEM6, MORN1, JUNB, SPTLC3, GNAI1, SYNC, BAG3, LRFN3, DAPK3, GIGYF1, DUS3L, ERICH6, SLC26A4, MAP3K10, MACC1, EYS, TRPC6, ZC3HAV1L, ATP13A1, RNF122, ZNF775, FMO4, SYCE1L, RNF121, PDGFD, ALDH1B1, PRXL2B, HOMER3, PTGR1, SLC2A4RG, NDUFS7, FANK1, FAM20C, ECHDC3, CCL28, WWC3, CLEC4F, LTBP2, FNBP1L, PGLS, LOXL3, CERS2, AUNIP, SNX11, MCEE, SASH1, RENBP, ANKMY1, KRT18, PNRC1, CCDC152, SLC36A1, WNT10A, PTMS, SETD9, ZNF101, LY6G5C, GDPD3, PHPT1, CCL3, DCUN1D3, PABPC3, SOX7, KIAA1671, PITPNM2, ZNF384, REXO5, GSDME, RCAN2, ALDH7A1, GPX3, PRLR, SOCS4, PPAN, PIP4K2C, CPNE2, M1AP, RSPH6A, MAP3K7CL, LMF2, H2AC17, SLC48A1, NPIPB15, RBFOX3, GALNS, ZNF747, HMGA2, CYP2U1, WHRN, HSPG2, CEP89, UBALD1, ZNF345, CHMP1A, C2CD2L, ZNF23, CCDC85B, PANK4, PICK1, TMEM225B, BAD, HES1, TMCO2, CST7, NRL, BCL9L, GAS6, NUDT8, POU3F1, SDR42E2, EFNA5, SPIN4, HSPA1B, DYNC2H1, B3GNT2, FXYD2, SPR, LYSMD4, SAXO5, CD3D, TADA2B, LRRC42, CATSPERE, DPM3, PHEX, KATNB1, FLRT2, SPATA24, DCAF15, SIPA1, METTL27, ZFP82, ELL, RNF152, ZNF783, OR4N2, CHRNE, S100B, CCL23, MSMO1, JMJD4, GUCY2C, MCRIP1, NPPC, GUK1, SEMA4B, CCDC180, ABO, CD3E, HDGFL3, HDX, GRID2, TESC, CLEC4C, ATP2A3, BCORL1, CIBAR1, PAK3, IFT27, DNAH8, NRCAM, ZNF41, EPHA6, TRIM11, NUP93, MAP2K7, BCL2L12, FCRLB, GRIP2, ALOX15, ZNF497, MTMR2, APOBEC3A, ZNF433, EPN2, MSANTD3, FAM50A, UNC93B1, CCDC191, EPHA1, CORIN, TMC1, STAT4, SLC19A2, CATSPERZ, ROBO3, DOCK3, PYHIN1, CCDC169, UPRT, H3C2, SAMD11, CLDN23, CLSTN3, ASIC3, MCF2L2, WEE1, AGAP1, DENND6B, PSRC1, ANGPTL6, ENTREP3, TNFSF18, TRPC1, SPDYE3, RPS4Y1, MAP3K6, GPR34, EOGT, ASAP3, MCRIP2, KLHL9, TRIM23, CD1B, SLC9A2, PGBD4, TMEM161A, ZNF570, IFT56, ZNF682, UVSSA, LAMA1, CCT7, P2RX5, VWDE, ZSWIM5, TRMT1, DNAAF1, PLA2G2C, GADD45B, FLACC1, LCK, KCNJ6, DTX4, PFKFB3, LRRC63, SELENOM, POLA1, GPR84, STRN4, BAIAP2, ZNF513, SLC25A42, MZT2A, BTBD18, SVOPL, CACNB3, MANEAL, DCLRE1A, RBKS, CMTM4, CNRIP1, CPLANE2, HROB, SH2D4A, MET, TAS2R14, GRK7, C17orf75, ADGRA3, ACTR3C, GRAMD1C, C6orf52, CATSPERT, CDH4, CHST13, EEF1AKMT1, GPRC5A, ZNF134, JUP, CBX4, NDFIP2, EEF1AKMT4, CXCL3, HSD17B7, RUSC2, LSAMP, PARP16, ZNF829, IDO1, TPM2, PCP2, LRRC20, PLPP7, PCYOX1L, TGFB1, MCM6, ZNF524, ARHGAP19, NANP, BHLHE40, RAB20, SMAGP, DPYSL3, FBXW9, CYP2R1, KCNN1, SBF1, H4C1, MATK, GEMIN5, KCTD11, DTL, MRPS34, TAF6L, HAUS5, KLF13, LYSMD2, ZBTB47, CEACAM3, P3H1, ACSM5, TUBB2A, CFAP161, LIMA1, TIAM2, DLST, CNTNAP3, HACD1, MEIG1, NPFFR1, DNAAF4, H2AC20, LRRC41, BLTP3A, GMEB2, RNF26, PRUNE1, BTG2, PIK3IP1, LIMD2, TAF4B, CRISPLD1, TECR, TMEM191B, MLF1, TSPAN16, RUMY3, IQUB, LRRC4, TOGARAM2, MARCKS, RGS13, ZNHIT2, SEPTIN1, NBPF11, ZNF418, PPP1R13B, RUFY4, ZBTB41, TRIM3, SDE2, SKA3, ZNF230, NUDT17, MICOS13, CD6, RGS17, SVOP, TMIE, IPO13, TTC27, PKN1, C2orf15, AREG, IFITM10, LRCH4, PHKG1, EML2, CFAP46, BCL11B, SNED1, ECM2, LMNTD2, TMEM53, MAPK8IP3, ODAD1, ESCO2, VPS51, MAN1C1, KCNQ5, SLC29A1, PDE9A, SERPINI1, OLFM2, CDC7, ZNF606, YIF1A, HBA2, F2RL1, ANKRD36, ZNF280C, PLEKHA8, TYMS, HCN2, KNDC1, RECQL4, ERBB2, P2RY11, PPP1CA, NBPF1, TBX21, PEX6, MFHAS1, DCUN1D4, ZNF565, PLEKHH1, B4GALT2, RHCE, CCDC124, GSDMB, UTP15, USP38, PUSL1, PLAG1, MCM8, IRGM, CLEC18B, RASIP1, ASB14, PLCD4, CIP2A, RALGPS1, PPP1R3B, PDGFB, FBXO25, CLEC6A, LCA5, SLC16A14, BCL7C, SLC2A13, POMC, MAP9, KDM6B, CHD7, NOMO1, RAD52, RIMS1, A1BG, UNC5C, ROPN1L, SPACA6, FXYD1, ZNF613, BBS12, PRAG1, HSPA2, PDGFRB, TAS1R1, ELL2, ZBTB22, MYL2, FANCA, AKT1S1, ZNF600, GNB1L, SERPINF2, KIF24, DNLZ, DUS4L, KIRREL3, SLX4, GPR107, FSCN3, IBA57, CCDC32, ZNF337, PTGDR2, NOL6, RFPL4AL1, USP53, MACROD2, PEBP4, TMTC4, SPNS1, ZNF225, NANOS3, TSSK6, MXD4, KIAA0513, RILP, FAM76A, ZFTA, ZNF610, UBXN6, STEAP1B, BMERB1, ENPP4, UTS2, OGFR, LIN9, FADD, GFM2, H1-4, ING1, TOP3B, PPP1R13L, PIDD1, PLCG1, NEURL1, PPT2, SH3GLB2, USP9Y, DNASE1L3, ACSS2, CCL4L2, TOR4A, ABHD18, ABHD15, F2R, RACGAP1, H4C6, IRGQ, SCAP, MTHFD1, CD14, TRMT10A, HS6ST1, ATP8B2, PRRG1, ARRDC5, TBC1D17, GTF2H2C, PLEKHN1, PFAS, NPIPA8, ZNF441, HOXA10, LLGL1, C6orf136, BEX3, SLC67A2, PAPPA2, SPI1, CKS2, STIL, ABCD1, DIAPH3, PARP6, FERMT3, ZNF596, ITPR3, FAM167A, YPEL1, SLC8B1, H3C10, FOXH1, MAP7D1, PGAP6, UNC79, CCDC121, HIGD1B, NBPF15, SLC75A1, FCSK, ZNF727, TMCC2, ASB13, POMGNT2, PLA2G4B, TYSND1, C17orf58, LRRC70, RTP4, CLIC3, TEX9, BTBD8, SDK1, MASP2, CDK3, C13orf46, EGFL8, FAM3B, MAP4K2, POLR2J3, TMEM117, LAMB2, ZBTB37, RNF32, INVS, DUSP5, PPP2R5B, HECW1, CCDC102B, RGPD5, VPS35L, ADARB1, PRR12, WDR89, DEPDC4, LRP8, NPIPB5, SLFN12L, CFAP70, BEST4, SPRY2, CLEC1A, SCN11A, ZNF746, GOLGA8H, VSIG4, GEMIN4, LIME1, ZC3H11A, HS3ST1, IL7R, RPL39L, SCRIB, FKTN, BMP6, ATP10D, DDX23, S100A9, NOXA1, AP2S1, DDN, PBLD, ADTRP, EVA1B, RGP1, SLC5A3, DLEC1, ARMC2, ATP1A4, CLIP4, CCDC149, ZNF619, PPP1R37, KCNC3, INCA1, LRP5, HDAC5, RNF126, D2HGDH, PHB1, C1RL, ZBP1, C4orf33, ZNF185, NT5C3B, DAPL1, CANT1, MYO15A, IKZF2, TOM1, KLHL23, CCDC181, ITGB7, ZKSCAN7, IER5L, KCTD7, CHST2, EPDR1, MOB2, B4GAT1, FBXO24, XYLT2, CATSPERD, PXDNL, ATP13A4, ATP2B2, TMEM121, CA10, MCTP2, GSAP, SHMT1, LRFN2, PQBP1, NFIA, CRIP3, FAM234A, JMJD8, DHCR24, SMO, MROH7, ABCA5, SDC4, SLC2A1, CHRM5, ATP1A2, TPTE, CTRL, TMPO, MFAP3, G0S2, ACE, ETV2, NYNRIN, SPIN2B, PGM5, ZNF282, TBC1D13, KLRC3, ACVR2B, ZNF300, SMAD7, DUSP7, C5, ATAT1, DNASE2, GINS2, STPG2, SLC41A1, PTPRS, TGFA, SH2D4B, PGBD2, RPL28, ARAP3, THAP8, SHC3, RAB9B, NR3C2, GREB1L, FKBP1C, ITLN1, POLG, TRIM66, FHAD1, LYPD2, PMS1, CDC42BPB, RGPD8, LNP1, CASKIN1, PROCA1, OR56B1, CHST10, CD59, BCDIN3D, EHBP1L1, PINLYP, CCDC51, NRG4, PEAK3, ASB9, POLR3E, TMPRSS5, FAM53B, H2AC13, MRPL28, AGBL4, PAWR, HIC2, RGL3, AKAP8L, RHCG, CYP1B1, ZNF629, BDKRB2, OSMR, CRYGS, FAM90A1, PLAU, TSHZ2, PLGLB2, SPOCK3, MOV10, SLAMF6, FAM151B, ACSBG1, LIPC, TRIM56, GABRA3, RBMS3, PRIMPOL, RGSL1, PIP5KL1, SGTA, TGM2, ADAMTS4, PFN2, IFT140, NAIF1, SMIM13, NOTCH2NLB, GBP5, ABCA10, SORBS3, ATXN1L, ODF2L, HAGHL, ZNF416, LYNX1, PHETA1, CBX7, NGRN, RLN3, SERPINE1, TTC39A, ZNF436, HMGN5, KATNAL2, ADM5, FRMD5, KANK1, CLEC4D, RIMS3, GAPT, PHF1, ILDR1, KMT2D, CDK9, LNX1, IL23A, DRG2, BUD31, LNX2, MZT2B, CHPF2, PGAP2, PRKN, CARMIL2, PRRT2, DTX2, ALDH18A1, MMP2, PTGFRN, AACS, CDKN1C, ZNF662, USF1, SIRPD, MN1, DPP7, FADS3, RABAC1, PELO, ABCB4, THRA, EIF3G, CELSR2, SCGB2B2, ZNF558, NDUFV1, NDUFB7, ASB6, KIAA1958, MZB1, SYNPO2, RNASEL, LEF1, SUN1, ARSA, LENG9, EFHD2, PABPC1L, FGF9, C1QC, TANC1, CBX8, DENND2C, AKAP19, FUT7, CCDC33, CLEC1B, PLCH1, ZNF708, PIERCE1, SLC25A45, INTS1, GIN1, MBLAC2, PYM1, DIPK1A, CASQ1, ZNF528, CENPS, SLC27A6, GLI4, PTPDC1, ALKBH8, XKR8, FSIP1, TWF2, CCN3, PLAAT3, DEXI, MMUT, KCNJ2, JOSD2, HSPA14, PLCD3, ZSCAN22, SLC46A2, FLNA, DZANK1, INPP4B, TMEM121B, INSR, CDH1, HDAC11, ADAM33, HSF4, SEPTIN3, MRPS25, PFDN4, ZNF232, LSM7, SPATA17, NDC80, KIAA1328, ETV7, SYTL2, EFCAB9, METRNL, CBR3, IQCH, CCDC136, ZFP91, ERP27, PNPLA7, CDH13, CD27, NUDT4, CDHR3, SERINC4, KIFC2, HARBI1, CD79A, RPH3A, OXCT1, EFCAB7, MAP1LC3B2, HAPLN3, SCML1, CD81, PPDPF, SPATA6L, CENPO, ZNF675, OSBPL7, SAMD1, SLC2A12, EPB41L5, SPIN3, FAM24B, SPOUT1, PRMT1, CRTAM, PALLD, ARMH1, ACSM3, GOLGA8O, TNFSF9, EBI3, ICA1, LAYN, GFRA2, CD160, AXL, GTPBP6, PROX1, VWA5A, MIP, STK11, CCDC142, TRMT11, IER3, DRAM1, C19orf73, BBLN, PNMA5, ZNF44, VPS39, INCENP, ZNF174, SH3RF2, RPP40, MOCOS, C2orf42, ZNF772, TMC8, DMPK, BSG, CASZ1, C18orf54, ZAP70, GLI3, NOXRED1, USP45, OBSCN, APOL1, NPIPA1, TCF19, GLTPD2, EMILIN1, ARL9, VAC14, STK31, PPP6R1, ZNF57, FNDC10, STAC3, ISOC2, FAAP24, TECPR2, ASF1B, ALG11, MRPL4, TRIB2, GARIN1A, COL10A1, CCR3, MTERF3, DENND2A, C1orf216, LTB4R2, CES1, TBC1D2, CUEDC1, SLC11A1, UFSP1, CDR2L, MTG2, TMEM238, NT5C, NRP1, LIN7A, ITGB8, TANC2, CYBA, GLRA1, USP19, SQSTM1, ARHGAP11A, SH3BGR, TSPEAR, NEK11, SPINDOC, TCF7, IL17RC, KCTD17, MAD2L2, TRAF7, FCGR3A, TSC2, PANO1, INPPL1, CCDC120, BBOF1, HBZ, CHIC1, ZNF891, TTC13, GPD1L, HOXA5, ZNF888, COXFA4L3, PDE4C, ICAM4, TOMM40L, MAEA, PHLDA2, TP53I13, ARHGAP42, ZNF444, GZMK, TMEM63B, WASF3, KIF11, NDST1, GPR68, TTC23, FCGBP, TC2N, WDSUB1, TOX, ERC2, LHX4, RTN4RL2, LRP11, TNFRSF9, DPF2, GTF2IRD1, METRN, HLA-G, PKIG, ARC, ARSI, PRR33, SNX21, LANCL1, RNASE3, AGPAT2, AKR7A3, TSNAXIP1, BEGAIN, PIGQ, CROCC, MBD3, SETD1B, ADPRHL1, DCAF4L1, CLEC12B, CNPY4, GOLGA8R, ZFHX2, ECE1, MRPL12, NACA2, NCALD, RDH13, KLHL25, CDKN2A, TP53INP1, QNG1, PRDM11, EGR2, ZSCAN21, PAIP2B, NLGN2, ARID3A, CHD1L, USP35, DOCK4, RPL18, APBB1, ZNF257, ZNF764, PPIH, GZMM, CAPN12, LRRC75B, ITSN1, MXD3, AKT1, CEMIP, EVA1C, FBXO3, PXYLP1, ANKDD1A, SC5D, CDC20, LIMK1, DPH2, PIAS4, PATZ1, BCL2L2, MYH3, EGR3, JAM2, TBKBP1, OVCA2, CORO2B, CHAC2, MAF1, NEB, OSBPL5, CTSL, CTNNA3, MALRD1, CDAN1, ZNF382, ZNF549, GTF2IRD2, NKD1, POLR2J, ALDH1A1, FBLN2, SYCP2L, FAAH2, AIP, RHOXF1, TP63, ZNF383, VASH1, SAMD5, EXD2, SRM, SOX6, CD300E, NFATC2, ANTKMT, SPATC1, SAMD10, R3HCC1, SIK1, GIPC2, EFCAB3, CH25H, IL6, RUSF1, JPH4, ZFPM1, GPR82, BRD3, MPG, TRPT1, VEGFA, GPR135, NSMF, DUSP4, TG, NUDT7, HOXC4, EDC3, DPP9, DLG4, POMK, PRF1, E4F1, MYO1C, RHEBL1, CD38, CFAP43, FAAP20, TSHR, TMEM88, ZNF329, PLPP6, SLC1A5, MGLL, CCDC154, SMYD4, KLF16, DNM1, EIF3C, TRH, MIS18A, THSD1, TMEM259, B3GALT6, SPATC1L, TRAPPC14, STAG3, SNX24, MYG1, TAF1A, B3GAT2, TPGS1, DRC2, ADAM19, ACCS, ZNF70, ZNF726, PHLDB1, SYT1, MLST8, TMEM86B, TMEM191C, NTM, ZNF205, MND1, MIDN, COL14A1, SCAND1, CSNK1G2, NHLH1, NXNL2, RUMY4, MERTK, PRR7, CLSPN, NEDD4L, NBPF9, LYG1, DACT3, PHF13, BUD13, EMP3, ZNF784, ZACN, TANGO6, POC1A, SEC23IP, ADGRV1, TARBP1, TIGD3, FBXO36, PPP1R14A, YY2, SAMD9, TMEM41A, BBS7, ITGB1BP2, CEACAM4, SYVN1, MTERF1, ZDBF2, TRERF1, CEP76, SLC26A3, ATP23, ATPSCKMT, AOX1, TWSG1, MMP24, TNFSF15, LRRC49, HPS6, SORCS1, COLGALT2, NCBP2L, ANKMY2, ACKR3, CYB5D1, DDX47, CCDC39, LYPD3, MRPL23, RGS9, SLC9A5, FKBP9, SCN1B, SLC26A5, ZMYND11, PCBP3, ARRDC1, JSRP1, UNG, ACOXL, STK35, OLFML2A, SLC39A13, NTNG2, VPS18, TMT1B, NCKAP5L, SPRYD3, CCDC9B, CXorf65, RPAP1, ZNF496, PLCXD2, PRX, RTEL1, GPR137C, BRICD5, MRPL49, FSCN1, CRYBB2, LTC4S, OLIG1, LRRC56, TTC24, KRABD3, C10orf105, TSPAN18, HYAL2, SLFN5, ASCL4, SMTN, C12orf60, ZBTB5, SAXO1, ZNF45, HPGDS, ZBTB9, PPP5C, RECQL5, PLOD1, RABL2B, RBM12, DECR2, YJU2, STAC, TRIM65, EFCAB13, MPP4, UQCC5, BMI1, GPRC5C, CCNP, NHLRC1, ANK3, TUB, ISG15, PDP2, KCNK17, SPRTN, LINGO3, CCDC73, VAX2, PFKL, NMT2, DBF4B, ALDOA, SLC38A10, FUZ, RFX8, KLRD1, ATP5F1D, ZC3H12D, EPS8L1, KIAA2012, ZNF703, CD9, CLEC4G, FGF2, WDR19, DNER, CERS4, NBEAL2, PEMT, RAB23, CENPU, CDKN3, NCAPG2, SAP25, ABHD8, ACVR1C, LRRC32, SLC35F1, RAB40B, ACP6, NCK2, ELOVL7, PCGF3, REXO4, TULP2, USP18, CRYM, ESAM, DTWD2, A2M, ABCA7, PPEF1, ECT2L, STK36, POLR3C, GTF2IRD2B, ETFBKMT, CABLES1, TULP3, BCL9, MIF, RHBDL3, DYRK1B, NAT9, PALS1, MAP2K2, GNG4, MCM3, ARFRP1, CTH, IRF2BP1, CTSW, CD320, COPE, ZNF548, RRAS, TRAPPC5, LTO1, CAB39L, NCLN, ENDOG, KCNMB3, POU2F3, KDM8, C14orf93, PRR16, FDXR, ZNF485, MPST, FOXK2, PLS1, PTPRN2, MITF, DEUP1, KDM5D, EXPH5, SUGCT, KIF15, SLC3A1, VAT1, PTPRM, PTGER3, SMOC1, ERAP2, UQCC3, MAF, RABEP2, SLC25A20, ZNF557, BCAT2, PPP1R14B, CLDND2, SOX15, OGG1, ABHD17B, NICOL1, EXOSC3, LEAP2, CTBP1, MXRA7, IL27, MVB12A, USP20, PSTPIP1, FUOM, OLFM1, ABCA1, PHACTR3, KLHL11, POLR1H, NETO2, POFUT1, HSDL2, TMEM176A, TMED6, DLGAP3, H1-10, ZNF419, PCOLCE, PTPN14, TRPM3, TNFRSF21, ITGB4, CLGN, WDR49
Column: trd-2026-0085-Supplementary-Table-S1.xlsx-DC2-gene

Paper: PMC13646834 (part 2 of 4)
